Gene lists read by software from the paper's tables and supplementary files (Rummagene). Names were converted to human gene symbols, whatever the organism studied; row order is not kept.

Genes (487): DLG1, PRPF19, BUB3, NEK9, ZW10, USP28, CLIP1, TUBG1, PRKAG3, MAD1L1, CUL4B, NUP133, PTPN6, OXSR1, MTOR, PSMA7, GPS1, SRSF2, CCAR2, TUBB1, PSMA4, PDCD4, TBCD, PRKAR1A, RRS1, TIPRL, RBX1, PSMD1, PSME4, NBN, PSMB4, CDH13, SMARCD3, RPS6KA3, BABAM1, CCAR1, PDS5A, BRCC3, PIK3C3, RPRD1B, STK39, HMGA2, NUP155, PSMB2, UBR2, PIK3R4, UHRF2, DCTN3, BAG6, CUL4A, BAK1, CDC5L, ZC3HC1, CAPN3, UBA3, KHDRBS1, EPS8, AHR, SEH1L, NPM1, NOLC1, CENPV, LEMD3, BIRC6, NUDC, NAE1, SIN3A, FEN1, RPS6KB1, FBXO7, KPNB1, APEX1, MAP3K20, SMC1A, TAOK3, CHMP4B, PPP5C, SUPT5H, BCAT1, SUN2, RBBP4, PSMD13, TOP2B, INTS3, SLK, MICAL3, POLDIP2, NSUN2, RB1CC1, TRIOBP, SART1, PSMD2, LCMT1, MAPRE1, NUP160, RPTOR, PIN1, MAP4K4, PSMB6, NUP54, ANKRD17, RHOB, EMD, RUVBL1, NUP35, MACROH2A1, RAE1, GRK5, MKI67, STAT5B, EIF4G1, MAGI2, NUBP1, IK, DIS3L2, UBE2L3, PPM1A, TUBA4A, PPME1, USP8, RPS3, MDC1, TPD52L1, NUP210, PSMB8, WAPL, MAP2K6, SMC2, GBF1, CDC37, RALA, PSMA5, SBDS, THOC1, PRPF40A, PRKAB2, BAX, DYNLT1, DAB2IP, NUMA1, CDK19, SKP1, ERH, USP19, PRKAA1, PKN2, SRSF5, PAF1, GSPT2, SIRT2, PLCB1, MAP3K4, ACTR1A, LMNA, RABGAP1L, PPP2R2A, NUP107, CEP41, CSNK2A2, BIN1, RANBP2, PSMD14, RINT1, ITGB1, PML, CSNK1A1, PAK2, CDK6, VRK1, PRMT5, NUP88, LIG3, EPB41, DYNC1LI1, AKAP8L, RIDA, SAC3D1, COPS5, STAT3, PHACTR4, SNX18, CNOT12, PPP1R13B, CFL1, MAU2, IPO7, PSMA6, LIN9, CARM1, TGM1, SFPQ, PSME1, SCRIB, DCTN1, EIF4G2, RPS27, EIF4E, CDC42, USP16, ANAPC7, PSMD11, NUP93, MYH9, PSMA2, PA2G4, CTNNB1, CTCF, HACE1, TUBGCP3, ATP2B4, PRKCB, CCN2, GIGYF2, PNPT1, PRKACA, WASHC5, ARHGEF2, CDC16, CHMP1B, PSMF1, XPO1, CDK5RAP3, NUP85, FLNA, STK10, PPP6C, HNRNPU, ANKLE2, POGZ, CLTC, CTBP1, PSMB5, RAD23A, PPM1G, CSNK2A1, KIF2A, SLC16A1, HCFC1, NPR2, TPR, USP47, IPO5, NEK7, ARL8B, PTPN11, PCID2, PSMA1, PARP3, BRD7, MYBBP1A, SPTBN1, KANK2, PRKAG2, CAMK1, ANAPC1, HMCN1, NIPBL, TP53BP1, DYNC1I2, CHAMP1, DIAPH2, RASA1, SVIL, DDB1, TUBGCP2, YWHAE, VPS4A, UPF1, NHERF1, ACTR2, PPP1CC, SON, RRM1, GIT1, VCPIP1, MYH10, CHMP2A, SMARCB1, CKAP5, MAP2K4, CSNK1E, NOTCH1, GAK, ATRX, RFC1, ANXA1, MRE11, RCC2, GTPBP4, IST1, PSMD3, BABAM2, PPP1R12A, PGGT1B, TUBB3, ANXA11, RPL23, RBM14, DDX39B, ARHGEF11, AK1, THOC5, USP39, RAD21, RABGAP1, DGKZ, FASTKD4, PSMD7, RAD50, ROCK2, CNOT1, PSMC6, NUP188, PSMD12, CAV2, SFN, PSMD4, INSR, PDCD6IP, CALR, DNM2, ARF1, MAP2K1, STAG2, STK26, TBCE, CASP3, MIF, THBS1, FHL1, PSME2, PSMA3, SEC13, LPIN1, ZNF207, PSMC1, SMC4, OBSL1, MAPK1, ARL3, CAB39L, TSG101, SDCBP, RACK1, PTPRC, PPP2R1A, EGFR, DACH1, DYNC1I1, MAPRE3, PRKDC, RPA1, PSMB7, DUSP3, APPL1, NUP37, PRKAG1, RANBP3, SUGT1, CHORDC1, RFC3, TTN, APPL2, AAAS, NUP43, MAP4, NDRG1, NUP62, LEMD2, DCTN2, ANK3, BANF1, CLASP1, SRPK2, PSMC5, STAG1, CHMP7, PSMG2, GATA6, DYNC1H1, RHEB, PAK4, PSMD5, RAN, HSPA8, STEAP3, NES, RANGAP1, PBRM1, CUL3, PAFAH1B1, KIF3B, OPTN, ASNS, PSMC2, RBBP7, GPNMB, PPP2R2D, PSMC4, CBX3, SUN1, NDE1, DDX3X, SMARCA4, PFDN1, CTDP1, DDRGK1, FOXC1, JMY, RALB, RANBP1, PSMD8, EPB41L2, URGCP, SH3GLB1, FER, CLIC1, TRAPPC12, HTT, RPS27A, PPP1R12B, SMC3, RPS6, WASL, PSMB1, DYNC1LI2, CDC73, BRD4, PSMC3, PRMT1, MAP4K5, RPS15A, EML1, MAPRE2, NAA50, MAPK14, CUL1, TAOK1, TARDBP, TOM1L2, SNX9, ILK, TSC2, NUP214, PHB2, NUP205, PSMB3, YWHAG, PDE3A, EML4, DYNLL2, CUL9, MCTS1, AKT2, PSMD6, CUL2, PDS5B, PLRG1, PCNA, CD2AP, NUDT16, MEN1, RCC1, APP, DYNLT3, HMGN5, APBB2, USP9X, PRKAA2, INTS13, PRKAR2B, NUP98, HTRA2, ARL2, CUL5, PKP4, GOLGA2, CLASP2, MECP2, ACTR3, GNAI2, PRNP, PPAT, NASP, PTPA, CAB39, ATM
Column: pbio.3000437.s039.xlsx-S15_Table-Table_S15_X_laevis_gene_duplication_corrected_values_for_cell_cycle_enrichment
Caption: proteomes (cluster D) exhibited enrichments in cell-cycle–associated proteins, intracellular signal transduction, and cell communication (**S15B Fig**)  X. laevis gene duplication corrected values for cell-cycle enrichment.(XLSX)  Click here for additional data file

Genes (39): SH3GLB1, RBBP7, HCFC1, SMC3, PARP3, CBX3, RAE1, NUP205, IK, SNX18, MCTS1, MAPK1, PSMA3, BANF1, PRKAB2, NUP155, PRKAA2, TUBG1, NUP54, RANBP1, SEC13, PSMB1, AKT2, CENPV, PRMT1, CFL1, MAPRE1, ERH, UBE2L3, YWHAE, SMC1A, NUP93, NUP62, PRKAA1, EML4, PDS5A, PPM1A, TPR, PPP1R12A
Column: pbio.3000437.s040.xlsx-S16_Table-Unnamed_3
Caption: We next examined proteins detected uniquely in either mammalian or amphibian samples (**S16 Fig**)  Peptides targeted for PRM analysis.PRM, parallel reaction monitoring.(XLSX)  Click here for additional data file

Paper: PMC6750614
